Paper: PMC7404138
Gene lists read by software from the paper's tables and supplementary files (Rummagene). Names were converted to human gene symbols, whatever the organism studied; row order is not kept.

Column: ADVS-7-2000248-s005.xlsx-Human-Unnamed_0
Caption: Supplemental Video 4  Click here for additional data file
Genes (672): SOX9, EN2, GFI1B, ZBTB18, PBX3, SOX2, ARID3A, CEBPZ, OLIG3, NFIX, ERG, IRF7, ASCL2, SPI1, BHLHE41, RXRG, HOXC9, ESRRA, GSX2, ETV4, PAX2, HOXC5, FOSB, GABPA, HOXC13, ESRRB, SPIB, ETV1, TFAP2A, ARNT2, HOXA6, HOXD8, SP2, ZNF784, HOXA3, BHLHE23, HSF4, HNF4G, CEBPA, NFIL3, STAT2, ZBTB3, SP1, GBX2, JUNB, RFX2, MAFK, TCF21, HIC2, RARB, ELF3, TBX15, RORC, OLIG1, SOX10, HESX1, NFYA, ISX, FOXA3, GATA5, RELB, GCM2, EP300, BARX1, BHLHE40, ELK4, NR4A3, BPTF, ZNF691, ETV6, CUX2, JUND, HLF, ATF5, MEOX1, RAX2, BMAL1, SP4, DLX4, ZNF148, HOMEZ, MAFA, HEY2, BARHL2, ZNF652, SREBF2, HIC1, PTF1A, CEBPB, SOX6, TAF1, NFYB, PITX1, NFE2L2, HOXC4, ATF7, TGIF2LX, IKZF1, ZNF263, ATF2, KLF6, ZBTB16, MNX1, SIX3, ZFHX3, CREB3L2, IRF2, SOX13, MYF6, RXRA, ATOH1, PLAG1, HOXB7, NR2C2, XBP1, TFDP1, TEAD1, HOXA10, STAT6, GSC, HOXA2, ELF4, ELK3, FOXA2, GATA4, NR3C1, PROX1, SMAD2, GBX1, HOXA11, CLOCK, RFX5, PROP1, RBPJ, LEF1, OVOL1, SOX14, BACH1, POU6F1, FOXM1, SOX30, WT1, ISL2, NEUROD2, HES5, EGR1, ALX3, TFEB, TBX21, NR2E1, KLF12, NOBOX, MSC, POU6F2, NR2F1, MESP1, HES1, IRX4, TBX5, FOSL2, RCOR1, BCL6B, KLF16, ZNF219, PAX7, FOXP3, PML, NOTO, SIX6, TBR1, LHX9, ELK1, CEBPG, EZH2, SMAD4, HOXA9, ALX1, MAFF, MNT, DPRX, FOXD1, JDP2, TBXT, SRY, HOXB2, CXXC1, BHLHE22, IRF3, HOXD4, HOXB6, ARNT, UBP1, USF1, POU4F1, NR1H4, TLX1, HOXB4, PGR, DLX5, ARID5B, TF, SREBF1, NR4A1, ZNF410, TFAP2C, MYC, NKX6-1, MTF1, TBX19, LHX3, STAT1, PPARD, IRX5, ZNF232, SOX17, RHOXF2, NR1I3, RARG, FOXP1, RFX7, POU2F3, DBP, GCM1, TBX4, MITF, ZNF423, IRX6, PHOX2A, BACH2, FEV, SIN3A, IRF9, LMX1A, DLX2, NR1H2, OTP, EVX1, HSFY2, STAT4, ZNF711, ESR1, LHX1, EMX1, GLI2, PPARG, ZSCAN4, HOXC10, DLX3, HCFC1, IKZF2, FOSL1, HBP1, BHLHA15, NKX2-8, TEAD3, HINFP, CPEB1, HMX2, MXI1, HOXB3, KLF4, MBD2, SPIC, HOXB1, ETS2, KLF7, CREB5, DUXA, ZNF143, FOXO1, MEIS1, PPARA, RUNX3, CREB3, VSX2, HOXA4, NANOG, FOXJ2, FOXQ1, MAFB, NKX2-4, ESR2, IRF1, FOXA1, MLXIPL, DDIT3, E2F6, PRDM4, ERF, PITX2, HAND1, CDX2, PAX8, SIX4, TFEC, PAX6, E2F3, NFIB, SOX7, EPAS1, LBX2, GFI1, TFCP2, SOX11, ZNF333, SCRT2, FOXO6, GMEB2, ZBTB7A, HMX3, NFATC3, RELA, CTCF, NKX2-3, FOXC2, ZNF350, PRDM1, ELF5, PBX1, TBX3, STAT3, SP3, SIX5, KLF1, TCF12, LMX1B, BCL3, NKX3-1, FOXK1, PBX2, NR2F2, OTX2, HNF1A, LHX4, PDX1, TLX2, OTX1, MEF2C, HOXC8, RREB1, E2F8, TEF, NFKB1, REL, ZBTB14, PKNOX1, FOS, NFATC1, TCF7, THRB, GTF2F1, ETV2, PRDM14, NFE2, SIX1, E2F7, TFAP2B, ATF6, DMBX1, HOXD10, ZKSCAN3, MLX, GMEB1, IRX3, PAX5, SOX5, THRA, NRL, EVX2, ZBTB7C, ZIC3, TFCP2L1, SIX2, EGR2, ZNF740, VSX1, NFAT5, HIVEP1, CREB3L1, AHR, IRF8, CTCFL, INSM1, TCF3, E4F1, NR1D1, HEY1, HOXC11, SMAD3, SHOX2, YY2, TFAP2D, PAX4, KLF15, BRCA1, GZF1, NHLH1, MSX2, HNF4A, AR, ATF1, NFATC4, POU3F3, PHOX2B, FOXC1, ARID5A, RFX3, MEIS2, NFKB2, SMAD1, GATA3, GRHL1, HOXA5, FOXJ3, CDC5L, E2F1, NFIA, TP53, TEAD4, WRNIP1, CREM, NR5A2, MYBL2, MEIS3, ZNF8, FOXG1, TBX2, HMBOX1, RUNX1, SOX21, VAX1, ZBTB6, HES7, GTF2I, HOXD1, NKX2-2, HSF1, KLF3, NFIC, NR2F6, TGIF2, VDR, RHOXF1, POU1F1, FOXB1, VAX2, PAX3, OLIG2, EBF1, NR1I2, GLIS2, BSX, NKX3-2, BATF, CEBPE, MAFG, RAX, TFAP2E, NR3C2, MGA, ZBTB49, HMGA1, ATF4, SP8, NR6A1, OSR2, E2F4, VENTX, MEF2D, SOX3, NKX6-2, GATA6, POU3F2, IRX2, MEF2B, BBX, EGR4, MYOD1, NEUROD1, HLX, SNAI1, TBX20, FOXD2, GLI1, STAT5A, HOXB5, PRRX1, ID4, HOXD3, GATA2, TP63, EOMES, HOXB13, USF2, RARA, CENPB, ZNF274, PATZ1, RFX4, RORA, LHX2, HMGA2, MYB, MEOX2, FOXP2, ETV7, FOXF2, AIRE, BARX2, MECP2, MZF1, FLI1, POU4F3, FUBP1, SOX15, ALX4, IRF4, TAL1, ZBTB7B, HOXD9, EGR3, SRF, GATA1, MIXL1, CDX1, SOX18, TBL1XR1, NFYC, MAF, NR2C1, HOXA1, TCF4, ZBED1, MYOG, ZNF281, SP100, FOXO4, SNAI2, NR4A2, ZNF384, TCF7L2, MEF2A, SCRT1, GSC2, CHD1, POU4F2, LHX6, SPDEF, ETV3, LHX5, MYCN, RFX1, TCF7L1, KLF8, ZNF524, HOXD11, ARX, NEUROG2, HOXC12, KLF14, DLX6, FOXO3, TBP, DLX1, NRF1, SOX4, POU2F1, ZKSCAN1, BATF3, FOXD3, ISL1, ZBTB4, SMARCC1, ZNF282, PRRX2, ZBTB12, GLI3, PITX3, NKX1-1, HNF1B, GLIS1, BCL6, JUN, NR0B1, NKX6-3, ZNF35, GLIS3, HIF1A, ZFX, YY1, CEBPD, HOXA7, PLAGL1, HMX1, MECOM, MAX, TGIF1, HSF2, HDX, HOXB9, ELF1, MYBL1, FOXI1, MAZ, FIGLA, OSR1, NKX1-2, ESX1, YBX1, POU3F4, HOXC6, DMC1, ZIC1, IRF6, ZIC4, CREB1, TFAP4, DRGX, GSX1, TP73, NKX2-6, FOXL1, SOX8, CBFB, SMARCC2, ESRRG, CRX, KLF13, TBX1, RUNX2, REST, NFATC2, IRF5, NFE2L1, DBX2, POU5F1, EMX2, ETS1, CUX1, STAT5B, MTA3, NR2E3, ZIC2, ELF2, SOX12, HOXB8, ZEB1, UNCX, LHX8, SOX1, HOXA13, NKX2-5, FOXF1, TWIST1, EN1, BCL11A, ONECUT1, BARHL1, SHOX, ATF3, NKX2-1, TFE3, HOXD12, EHF, FOXN1, FOXJ1, HOXD13, MSX1, PKNOX2, ETV5, RXRB, EBF3

Column: ADVS-7-2000248-s005.xlsx-Mouse-Unnamed_0
Caption: Supplemental Video 4  Click here for additional data file
Genes (631): DBX2, GSC, BBX, FOXP1, HAND1, OTP, ZBTB49, HNF1A, HOXA11, SNAI2, NFIC, MBD2, EGR4, TP53, IRF4, PLAG1, OTX2, CDX2, NR1H2, NFYB, NOTO, TBX20, RUNX2, KLF15, DLX5, JUN, ARID5A, HOXD10, STAT4, NFIX, BHLHE41, HOXB1, PDX1, SPDEF, NR1I2, POU4F3, HOXA7, THRB, MXI1, ELF3, MYC, KLF8, MAFG, ZNF148, GLIS1, VAX1, BHLHE40, FOXA2, CUX1, TFAP4, ETV1, CDX1, ELF4, RREB1, SMARCC2, MAFA, DBP, HOXC9, NFYA, MSC, IRX3, CENPB, SOX11, SOX3, GRHL1, PGR, TFAP2D, PRRX2, GTF2F1, E4F1, MSX1, MTA3, ETV3, IRX6, CREB3L1, HES1, ESR2, NR2C1, CTCF, ATF1, LHX1, SMAD4, FOXC2, SOX14, CREB5, ELF5, HOXA13, ATF6, PBX1, FOXM1, BCL11A, GTF2I, POU3F3, FOSL2, EBF1, TFEB, NFAT5, HSFY2, EZH2, FOXK1, OLIG3, SMAD1, NFIL3, GMEB2, BARX1, TCF4, FUBP1, GATA1, ARNT, POU3F4, TFAP2E, HOXC8, ETV2, FOS, HOXD11, HINFP, TFCP2, AHR, ESRRA, IRX5, HIC1, KLF7, NR2C2, EN2, NR4A2, MEOX2, IRF3, ZBTB4, SOX4, DRGX, NR2F6, EGR2, NR3C1, SMAD3, RFX7, RFX2, GFI1, KLF14, NR1D1, TEAD1, PHOX2B, SP2, PROP1, SOX6, IRX4, SRY, POU6F1, NKX6-3, MEIS3, NEUROD1, IRF8, PAX7, POU2F3, MLXIPL, HIC2, MYOG, HOXB8, VSX1, ALX4, RFX1, IRF6, MEOX1, HIVEP1, EMX1, SHOX2, HMBOX1, NKX1-2, FOSL1, UNCX, HOXC6, PITX3, RFX5, FOSB, NKX2-4, EGR1, SOX21, RORA, FOXI1, EMX2, PKNOX2, HOXA10, NKX1-1, SIX1, BATF, JUND, FOXP2, FOXD1, HOXC4, ESX1, PITX1, SIX4, STAT1, NFE2L1, NR1I3, RFX3, EOMES, MYF6, SREBF1, BMAL1, CTCFL, RELA, BCL6B, CUX2, GLIS3, DLX1, ISL2, RARA, ERG, BATF3, POU5F1, PRDM4, HOXC11, BARX2, ALX1, STAT2, MYB, TBL1XR1, CREM, CEBPZ, DMBX1, HLX, ARX, GATA5, LHX9, CPEB1, CEBPE, CHD1, HSF1, POU4F1, ETS1, IKZF2, NFE2L2, JDP2, HEY2, PHOX2A, HOXB9, HOXD13, IRF7, NKX2-3, ATOH1, NKX6-2, PAX2, SRF, TEAD4, HOXB5, GCM1, FOXO6, USF2, SCRT1, HOXA4, ZKSCAN1, NKX3-1, KLF3, DLX4, HMX1, REL, SP1, ZKSCAN3, ZFX, GSC2, EN1, WRNIP1, PRDM14, ETS2, PPARG, OLIG2, GCM2, TBR1, HOXB13, ZIC3, SIX2, FOXF1, CEBPB, PAX5, BPTF, TEF, STAT6, MEF2B, MAFB, BRCA1, MLX, NFKB1, JUNB, ELF2, ATF5, CEBPG, KLF13, PRRX1, NOBOX, MGA, PPARA, TGIF2, SOX17, PAX4, ONECUT1, TCF21, DDIT3, MSX2, LHX8, INSM1, GSX1, KLF1, NR6A1, MYBL2, HOXA5, SOX18, TBX5, ARNT2, TFDP1, HESX1, POU1F1, FOXA1, HMGA1, AR, GZF1, SOX15, PBX3, SP4, NR5A2, HES7, SREBF2, TBX19, HNF4A, SOX2, NR2F1, PROX1, TBX21, FEV, CEBPA, KLF12, ELK3, FOXO3, EGR3, USF1, YBX1, PATZ1, ATF3, TCF3, RXRB, HOXC10, TBX4, RFX4, SIX3, NRF1, GATA2, CBFB, GBX2, ZBTB6, MAFF, CXXC1, FOXL1, SNAI1, GATA4, TFCP2L1, TBX15, IKZF1, EVX1, HNF4G, HOXA3, FOXQ1, NFKB2, ZEB1, TBP, DMC1, HOMEZ, VAX2, MZF1, ALX3, ZNF423, ZBTB7B, KLF6, PLAGL1, IRF2, MNX1, EBF3, ESR1, NFE2, IRF9, TAL1, ASCL2, TF, FOXC1, NFIB, AIRE, HDX, ETV6, HOXC13, OVOL1, GABPA, SPIC, RXRG, ZBTB3, ID4, SMAD2, NKX2-6, RORC, BARHL1, IRX2, FOXJ1, HOXD9, BHLHE22, LMX1A, FOXF2, NKX2-1, POU2F1, ESRRB, HOXA1, RAX, SP3, LEF1, FOXD2, TBX2, SIX5, SIN3A, TFAP2A, STAT3, HOXB4, MESP1, FOXD3, HOXD1, CLOCK, PML, HOXB7, SOX13, NKX3-2, HOXD3, ZBTB18, HEY1, HOXA9, HOXD12, ZIC1, BACH1, TCF12, HLF, EHF, NR4A1, ISL1, NFIA, ELF1, LHX2, RUNX3, ZNF219, REST, SCRT2, BHLHA15, ISX, FOXA3, NR4A3, FOXG1, FOXN1, IRF5, E2F4, GLI1, SOX9, HOXD8, STAT5B, LHX6, YY1, TFAP2B, TCF7, KLF16, ETV4, OSR1, E2F3, SPI1, TLX2, MTF1, NFATC1, CDC5L, ESRRG, RUNX1, PBX2, TFAP2C, MECP2, ETV5, OTX1, E2F6, MEIS1, SMARCC1, NR1H4, TFE3, ARID5B, NR0B1, ELK1, NFATC3, E2F8, RELB, NANOG, TAF1, SOX1, SOX7, PAX3, HES5, SP100, CREB1, SIX6, E2F7, ZIC4, HBP1, MYCN, CRX, GBX1, ELK4, CREB3, NFATC4, MYBL1, NKX2-2, ATF4, HMX2, MAZ, TBX1, DLX6, PPARD, FOXO4, NR3C2, HOXB6, FLI1, TFEC, ZBTB7A, LHX3, HOXD4, MEIS2, TEAD3, GFI1B, NR2E1, VSX2, ERF, EP300, TBXT, LHX5, RBPJ, NR2E3, FOXJ3, NKX2-5, ARID3A, ATF2, PKNOX1, RARG, GATA3, HMX3, HNF1B, OLIG1, MITF, ZBTB14, EVX2, HSF2, POU3F2, BCL6, TLX1, YY2, NKX6-1, GATA6, RARB, NFYC, BSX, WT1, PTF1A, XBP1, POU4F2, SOX30, MNT, HOXA6, FOXP3, DLX3, HCFC1, HOXC12, BHLHE23, ZBTB7C, TCF7L1, ATF7, NEUROD2, FOXB1, HOXB2, FOXO1, ZBTB16, GMEB1, BARHL2, SOX12, POU6F2, HSF4, LHX4, OSR2, MAFK, SOX8, RXRA, TCF7L2, TWIST1, NR2F2, MEF2C, IRF1, SPIB, HOXB3, ZIC2, NFATC2, TBX3, GLIS2, FOXJ2, GLI3, KLF4, SOX5, HIF1A, PITX2, SOX10, THRA, FIGLA, BACH2, ZFHX3, CEBPD, VDR, HMGA2, MECOM, GLI2, PAX6, TGIF1, MAX, DLX2, PAX8, E2F1, LMX1B, ZBTB12, UBP1, RCOR1, HOXA2, CREB3L2, MYOD1, STAT5A, SP8, PRDM1, NHLH1, NEUROG2, HOXC5

Column: ADVS-7-2000248-s003.xlsx-Day1-Unnamed_0
Caption: Supplemental Video 2  Click here for additional data file
Genes (1198): TAMM41, ZNF410, UBXN11, XBP1, TMEM126B, RMC1, SLC15A3, LRRFIP2, BAIAP2, IGSF23, DAG1, P4HA1, WDR73, TRIQK, IDE, MRPL30, PCM1, IFNAR2, IL32, DNAJC4, CALCOCO1, PELO, DUS3L, ACIN1, TCAIM, FLOT2, METTL25B, SDAD1, SNX5, TMEM129, INIP, ATP2C1, RABGGTB, CREBZF, GPS2, RHBDF2, SPATS2L, AFMID, GALK2, STUB1, SLC35A1, RPL38, TIMM8B, CDC42BPB, BTRC, ZFYVE21, FAM107B, UBE3A, R3HDM4, DPP7, BTF3L4, TEX30, ISG20, DNM2, BRF1, TMEM208, RACK1, CAMLG, PPP6R3, CD46, URGCP, JMJD8, MRPS18C, SREBF1, KCTD6, FUBP1, MOB2, IL17RE, ZC3H4, SANBR, STX2, CHID1, POR, SUPT7L, DBNL, C6orf89, ZNF814, UTP6, STK16, PILRB, RPN2, ICAM3, PLK2, HEMK2, TRA2A, TARBP2, SLAIN1, TMEM184A, PCGF3, EMC4, PDE4DIP, NTMT1, STAG2, IGSF9, PLSCR1, SPTLC1, VEZF1, ZFPL1, ZBED11, SH3BP2, SS18L1, TMEM52, RHOT2, AP2A2, AKAP11, ARFIP1, SPSB3, KATNA1, KRTCAP3, CRYZ, MACROH2A1, NABP1, C21orf91, GGA2, IFI44, SAAL1, PCYT2, MAP3K7, NXF1, IKBKG, NONO, EIF4G1, MRPL52, RWDD1, PACRGL, CENPT, VPS28, ACADVL, AOPEP, TCOF1, AP1G2, LIPT1, MXD4, BTG3, RBM41, KIF12, PSPH, ING4, KIF9, HMGA1, ACAP3, BOD1L1, FZD6, RPL10A, MOSMO, YTHDF2, MCRIP2, CEACAM1, ZNF846, OGFOD2, HYI, PLEKHM1, CSNK1G3, ANKMY2, TBC1D3, HSD3B7, TPD52L1, NEK1, PGAP2, POMGNT1, FYB2, BTAF1, TFDP2, FUZ, KLHL8, UBP1, SENP6, TMEM219, ZNF142, SREK1, CEP170, GPR137, ZNF44, DDX11, ZNF544, NUP62, PSMD11, SLC25A18, MATCAP2, AMDHD2, NR2C1, PPP3CB, GTF2F1, MAN2C1, KIF21A, CLN3, YPEL5, CUTA, HNMT, LAS1L, MEN1, SSBP3, SAP30L, CCNK, ALKBH3, NRP1, NDUFS8, GUK1, OPA1, PLSCR3, SGK1, MFSD12, ST3GAL3, G3BP2, MED24, LARP4, ENTPD8, TRIM27, PPIL2, GOLGA3, PEX2, IL36R, GBA1, FKBP1B, ZC3H18, KAT2A, ULK3, GMFB, MRTFA, ZNF7, ZNF266, SLC35A3, GRK2, KIF27, PRKDC, PXN, MICAL2, MARK3, TNRC6A, STK11, GLYATL1, SLC17A9, MRPL55, SMIM29, NUMB, TEP1, IWS1, COPS3, AMPD2, TBL1X, HPS5, PNPO, CDK5RAP3, POLL, MTCH1, LIPC, ATP7B, TMEM70, PKD1, ATP5MK, TCF7L2, FYRD1, ATF7IP2, ASAH2B, ZNF397, VPS45, SLC22A5, NDUFV1, HEXD, SLC35A2, SNX10, TINF2, ADNP, DCUN1D4, PPM1A, PKIG, ATG13, MICALL2, ATXN3, CRAMP1, WDR12, UBN1, UNKL, TACC1, HPS4, DRAM1, GLT1D1, TLCD4, TBL1XR1, PHF8, RPS9, TNFSF14, HECTD2, DGUOK, TAF2, CALCA, COPZ2, APTX, NECAB3, YAF2, SLK, RPS7, LYPLA1, MIB2, STAT2, U2AF1L4, POMT1, CCNL1, PRKAG1, TBC1D20, BPHL, CLCN3, MPPE1, TM7SF3, ITGB1BP1, CSDE1, SEPHS1, MBD1, BCL2L12, ZKSCAN5, INTS11, LRRC8D, DCAF5, KAT7, MTHFSD, MTO1, FIP1L1, EFHC1, WIZ, TRMT10B, CNOT3, MBD4, ADAM15, IRF7, CTNND1, CHD8, ADCK2, PLSCR4, GCDH, DDX5, YDJC, CNBP, USB1, PHLDB2, CCDC106, NOL3, SETMAR, TSSC4, YY1AP1, TCEA2, TAF1D, USP31, BCS1L, MAP2K5, CHD2, BCAT2, LSM12, NCKIPSD, ADA, THBS3, ANKRD11, LCMT1, FHIP1B, ACAD11, DPH3, SLC33A2, TAF1C, DHODH, ATOSA, TRMT44, PPARD, THOC5, SNRPE, PTGR2, THRB, ABCD4, ECM2, TTC19, HSF1, SLC25A10, SCARB1, PQBP1, IL17RC, GDA, SHFL, PLCG1, RNF115, TTLL3, HDDC2, ERMARD, PRR13, PTPN4, RUSC1, NHSL1, D2HGDH, CYP4V2, SNX7, SUSD3, ASPG, UROS, MACF1, ZRANB3, PHF20, STARD5, ENAH, TUBD1, TWF1, NPRL2, GIGYF2, FGFR2, GLYCTK, PEX19, PARP8, SPECC1L, NAT1, NFU1, TTF1, MFF, BCLAF1, CANT1, TESK1, PIAS3, CYP39A1, BTBD10, PSD4, XPOT, POLR2G, DPP3, GPX3, ISOC2, ZCCHC17, MST1, RAB4B, MARF1, ESYT1, MRPL33, BTD, RSRP1, RFC1, AGPAT3, ANKZF1, PUF60, RPP30, KLHDC2, RNMT, CHRNA4, WDR46, COPS6, GSAP, HMGN1, ARL16, PI4KB, SEC31A, ZCCHC9, BCL2L1, THNSL1, EFCAB14, TANGO2, CHRD, RPS24, MMS19, ATR, LRCH4, SON, MRNIP, OCIAD2, SPAG1, NFIB, MGA, LMNTD2, PPM1K, NPC1L1, SFPQ, UGT1A6, CWC25, BHLHE40, AP2M1, LAMP2, DNAJC22, MTURN, GALE, LDLRAD4, WDR6, ENTR1, NDUFB8, TTC7B, TFPI, GCSH, TRIM3, RHOC, EXD2, ERCC3, ELOC, MLLT10, ADCY6, DNM1L, ABCA2, RFNG, RNF214, COASY, COP1, FNBP1, ORC2, MANEAL, TACC2, LSM14B, SHF, GGT1, KCTD3, EWSR1, MDM4, RBM45, TMEM116, NFS1, TNS1, DDX39A, BAZ2B, BDH2, KDM8, SUN1, ITIH4, ZNF253, ZNF559, ARID1B, DYNC2I1, POLR1C, AGTRAP, AGTR1, SLC35D4, IL1RAP, ELMOD3, TMUB2, CIRBP, RCHY1, ARL4A, HNRNPH3, USP16, MRPS28, HCFC1, CDC42SE1, RO60, DGKZ, ZNF442, MYO7A, SETD2, LTBP1, YJU2B, PIGG, SRSF6, PUM1, CYTH1, HEXIM2, PAM, ILF3, IKBKB, DNAJC19, NDUFAF6, CYP3A5, FASTKD4, NOL8, BRD8, DYSF, CCSER2, SELENBP1, POGZ, SRRM1, ALCAM, VCPKMT, CYRIB, EI24, GPS1, ATG16L1, IFT80, MTA1, CARD8, PTGR1, ZMYM5, LSM7, CNTROB, MCCC2, GGA3, PPDPF, NUMA1, ABI2, PPP1R13B, ADGRG6, RETREG3, MAX, SF3B1, DONSON, ADSS1, HNRNPDL, DNAJB12, CCDC125, PACSIN2, IL4R, TRMT1, CEP164, N4BP2L1, CC2D1B, NEIL1, USO1, HAGH, PBRM1, TMEM25, PAN2, SLCO1A2, CHFR, CLK4, MRPL58, DRC8, TPGS2, MLXIPL, PER1, RNF31, FBXO44, CASP2, NT5C3A, MRM2, PRPF39, HRAS, IFT88, ABHD14B, THUMPD2, CSNK1A1, TMEM134, MTX1, GUF1, ANO7, U2AF1, LCN12, MYBBP1A, FER, C14orf93, PAXBP1, SH3D19, DMTF1, FBXO42, LPP, YAP1, MROH1, DNAJA3, TMEM43, CPT1B, CFAP69, GLIS3, CSPP1, GADD45B, ARAP1, MTCP1, TPRG1, PALLD, TCP10L, OSBPL9, PRMT2, MAPRE3, TXNRD1, ADAMTSL3, CHD6, STK25, ZWINT, CHMP1A, NDUFAF7, NADK, MTMR1, DYRK2, MIMS1, DPH7, WAC, MANBA, SLC37A1, C1orf159, INO80E, FAM184A, HACL1, TRIT1, PHRF1, BCL2L11, RELCH, POLK, RASSF7, PRICKLE4, TMEM259, RIOK3, NUDT4, MYNN, OTUD4, ZDHHC16, RNF14, HNRNPUL1, ZNF688, SNAP47, PRR4, SEC24B, MAPDA, RC3H1, HAUS4, ZFPM1, SRP9, GABPB2, RNF123, IL1R1, ZBTB21, KLHL21, ELP3, BRD1, PARP9, CCNT1, ENOSF1, MAGIX, COA4, CTSB, BAX, R3HDM2, COG4, MORF4L2, UBAP2, MIX23, PFKFB3, METTL26, CARHSP1, DALRD3, MPV17L, BPTF, GANC, ECHDC2, SLC19A3, HSCB, CLASRP, PCSK7, TBC1D7, HAUS2, MAPK8IP3, RARS2, CFAP410, CYP4F12, KRIT1, ARL2, LTA4H, CCDC18, POLR3E, NEURL4, KANSL2, EML3, OCIAD1, XPNPEP1, RECQL5, INF2, SPG21, TBC1D1, DPH5, UGP2, HSD17B14, CHD9, MYOM1, E2F4, EXOC7, CCNL2, GLYR1, SYBU, MAT2A, SLC71A1, EIF3L, PLXNB2, ARMC8, METTL5, PNISR, RBMXL1, ZSCAN31, LYRM1, OCEL1, SLC43A3, RBM25, USP53, ADHFE1, FN1, NCOR2, ZC3H14, CSAD, CLK3, SECISBP2, SERGEF, PAPSS2, EMC8, ANKHD1, ALDOA, ELF3, EXOSC9, LCORL, NEMF, NKTR, ARL13B, BOLA3, ZNF232, MCMBP, RALY, PLA2G15, CCDC126, ZNF761, PACC1, EBNA1BP2, SPATA7, CALML4, SRSF7, PITPNC1, CPLANE2, WDR35, SLC25A29, SCMH1, SORBS3, PRP4K, SMARCC2, CLCC1, HLA-DMA, KMT2A, ARRDC1, FAM114A2, SEC16A, PGS1, ATXN2, SAP130, SPTAN1, TUFT1, RBM6, ABL2, ATG9A, LTAP1, PIEZO2, ACTR10, APOL3, ILKAP, UQCC6, NELFE, PRRC2B, JMJD7-PLA2G4B, BICD2, DLG1, TCF3, TMEM41B, PRKAR1A, HNRNPH1, NME6, HNRNPD, PIEZO1, CERT1, CDK10, ALG9, SPCS2, TMEM18, USP39, RAB11FIP1, METTL17, CEP78, EIF4H, EYA3, TOPBP1, HDLBP, MASP1, NLRC5, SNAPC5, TMCO4, SUPT20H, SYNE4, RPGR, NSUN5, NT5C, CAMTA1, INSR, TKT, TBC1D16, TRA2B, ZUP1, MLPH, PYCR1, GRB10, AKR1A1, DPP9, MITD1, FAABTP, XRN1, SH3TC1, SPIDR, KLC1, MLH1, PIKFYVE, AP1G1, CLDND1, MPV17, ZDHHC4, STEAP3, UBE2Q2, ATPSCKMT, PSME3IP1, TMEM139, ABCG5, ARL6IP4, RNF111, CRAT, EFCAB12, KIF22, RBM5, IDH3A, PTBP2, P3H1, MED23, CEP192, KMT2C, RBPMS, TPCN1, MLXIP, PAXX, SNX17, CCDC24, RPP38, HYAL3, STK26, TRMU, RAP1GAP, ARHGEF2, ZSWIM7, CD44, TTC31, GSS, ANXA2, LARP1B, ANKRD13A, GOLGA4, ZDHHC20, CLOCK, ICE2, RCOR3, SEPTIN7, WIPI2, RPL12, CCDC14, EXO5, AKAP8L, RFC2, TTC22, ARPC1B, ALS2CL, ABHD17A, NME2, SMARCA4, PRPF38B, ARHGEF7, PARP6, NAA40, TMBIM6, MYO1B, HTRA2, DCAF8, SLC44A3, DPP4, RECQL, HGFAC, MAPK8, N4BP2L2, TCP11L2, ELK1, RNASEK, MEGF8, ZNF638, PHF6, EIF4A2, MGST1, FBXL19, ADH6, SLC25A43, DXO, SYNE1, DNAJC12, LNPK, ABHD10, GPR180, CFDP1, GRIPAP1, LSR, PABPC4, NIT2, PEDS1, CLYBL, PSME2, TTC23, HIPK3, TMX2, ASCC1, LACC1, ATP13A2, B4GALT3, PSMG1, IMPA1, NUDT2, PHF10, GTF2H4, DSC2, ZNF414, HFE, SGSM3, MPHOSPH8, RNF207, ZMYM2, GNAO1, RMP64, DDX46, CASP1, MAP4K4, MAP7, AKAP13, RNF126, SLC17A4, MPC2, RPAIN, FBXW11, FAM219A, PDS5B, ASPH, HNF1A, ERICH1, PDK1, USP21, MATCAP1, TCIRG1, RBIS, SLC7A6, CLK2, BAZ1A, KANK2, HIBCH, GRB14, DPP8, ALDH18A1, LMBR1L, HEATR3, VMA22, ACTR1B, MYADM, SETDB1, WWC2, TNFRSF10B, FXR1, EIF4G3, DNAJC16, OPTN, TNFAIP2, FAM114A1, POLB, INPP5B, HEMK1, IDS, SLC66A2, ZNF507, NLRX1, KDM5C, PMM2, CYP4F2, VEZT, VPS13B, PARL, TPK1, SIPA1L1, PRKAB1, ATG16L2, DNAJC10, SLC35F5, ZNF778, SPIN1, IL17RA, CCDC186, USP43, ZNF561, ATE1, FAM20A, ZNF655, CPSF4, TRPM8, UCKL1, MZF1, FETUB, IER3IP1, PNKP, BCKDK, COMMD4, KMT2E, APP, DDX17, MINK1, LRBA, CCDC88A, ZNF329, NAA25, TP53BP2, PRDM2, NDEL1, RRP12, KIAA1217, MORC2, BTBD3, BBS9, CARD19, INO80C, FLYWCH1, CDC14B, SIGIRR, LUC7L3, SPRING1, APBB3, TMEM260, TIMCC, ZSWIM8, ASXL1, CREM, OGA, NF2, TRAF4, NTHL1, KLF4, PPIA, TMPO, NOP16, SLU7, FUS, PML, SOCS4, RHBDD2, TMEM94, TEPSIN, NCK2, TASOR2, CHKA, DUS2, MIA, SLC25A32, GOLGA2, PFAS, CLK1, CEP83, CDC42BPA, PPARG, PLD3, EPN2, EXOSC8, PAN3, UBXN6, PDCD10, CNOT2, SLMAP, SLC37A4, RPL7A, RAD17, ZNF557, TRIP12, SETD5, MYO18A, CPNE1, NCF2, ZNF691, WHR1, NGDN, ITGA6, POLM, CRTC3, DDX39B, KIF13B, KHK, FNIP2, ZGPAT, SLAIN2, PCNX1, SRSF11, LUC7L, TUT4, NGLY1, PHC3, NAT9, TTLL11, ZNF562, BAHD1, ATF3, RB1CC1, WNK1, SLC10A7, MTFR1L, INVS, DHX38, RAPH1, COX20, ADM, SIRAL1, ATXN2L, PICK1, ZC3H11A, C19orf12, NSDHL, LETMD1, ZNF226, TSLIG1, STAT6, TMEM218, EIF5A, ENGASE, CPM, FBXO9, ATOSB, ARHGAP12, SORBS2, XRRA1, TUBGCP6

Column: ADVS-7-2000248-s003.xlsx-Day3-Unnamed_0
Caption: Supplemental Video 2  Click here for additional data file
Genes (528): SKIC2, POLR1C, ANKMY2, IL17RB, NT5E, OSBPL9, PDCD10, SETDB1, PAOX, GTPBP8, LRBA, DNAJC10, RNF115, ANKZF1, KIF12, MPV17, SETD2, TP53BP2, RCOR3, INIP, GRB14, EVI5, DIAPH1, MRPS22, NPRL2, C1orf159, GIGYF2, UBXN11, MRPL55, ACVR1, SPEN, ATG16L1, OPN3, CCDC126, HMCES, SREK1, CAMLG, DDX46, ATR, ZNF7, USO1, PHRF1, COA1, TANC1, TSSC4, SOD2, CPNE3, THUMPD2, RBM5, ENPP1, TRA2B, LMAN2L, FAM184A, TTC13, CASP8, ARRDC1, APBB2, POMT1, MMS19, ST3GAL5, RNF14, MANEAL, PSPH, SENP5, MSTO1, MCCC2, ARL4A, EXD3, BTN3A3, ERMARD, PAXX, GLYCTK, MLPH, PUF60, SGK1, MPZ, SLC19A3, KDM4A, SLC12A7, OXSM, TNFRSF14, AP4B1, CCNL2, D2HGDH, NAT1, ENTR1, ST6GALNAC6, KLHL21, BRD8, SLC41A3, NT5C3A, HPGD, SDC1, RBM6, CEP70, PDE4DIP, AKR1A1, PAPSS2, SRRM1, IRF7, CAPN10, BTD, NDUFAF6, ABI2, RMP64, GTF2H4, SRSF3, PRDM2, SLK, WDR11, SENP6, ENTPD8, COX20, VEGFA, MITD1, GUF1, THBS3, PHACTR2, TIMCC, FN1, EXOC2, SLC35F5, ABCA2, TSNARE1, RPP38, ANXA9, BBS9, FUBP1, XPR1, PELO, CHRD, SPIN1, KIF13B, ZC3HC1, CCDC150, SEMA4G, PIAS3, PTPN4, ILKAP, MACF1, SLC25A33, SNAP47, CRAT, FBXO42, RBM45, MAPK8, SLC33A1, OXR1, NRBP2, RABGAP1L, PHPT1, EFCAB12, DMTN, GPX3, KLHL2, IL17RE, RFC1, CCDC25, COBL, COPS8, CDK11A, INSIG2, ANO7, USP19, TACC2, MOV10, ITPRID2, CCDC50, NOL8, IBTK, RORC, DEDD, TBC1D12, RHBDD1, ECHDC2, NIT2, CD46, EXOC3, NADK, HNRNPH3, APBB3, DRC8, PMS2, NQO2, MBNL1, TMEM129, GSTO2, IRF5, SLC66A1, ATF3, CNBP, AIRIM, CLCN3, BNIP1, SEC16A, CASP2, RBMXL1, PI4KB, UAP1, ACTR1B, ARHGAP12, ZSCAN31, SIGIRR, SFPQ, SENP7, CLOCK, HESX1, RHBDD2, PEX10, TNFRSF10B, GABPB2, MTFR1L, DYNC2I1, ASAH2B, DENND10, P3H1, ACAD11, CYP4V2, OGA, CCNT2, TSLIG1, CREB3L4, CCDC14, PPM1K, LPP, MED23, NSD3, CYP3A5, KIAA0040, CLCC1, MBD4, INTS11, RFC2, METTL5, QKI, SDHA, MTO1, UPP1, GUSB, RFX5, PARP8, PAFAH2, SCMH1, CDC42SE1, KAT6B, FXR1, ADAMTSL4, KHK, TBC1D1, SLC7A2, CYRIB, ARPC1B, TTF1, KCTD3, SSX2IP, DDC, SECISBP2, HMGA1, TMEM175, TUFT1, SLC17A3, DHX9, TMEM52, TTC22, P4HA1, MRNIP, SETD5, PCBP4, AGAP3, PRRC2B, POLM, MCMBP, SLC38A9, BCS1L, MTG1, BCL2L11, ZDHHC4, ELOC, RRP12, LNPK, ADAM15, MLXIPL, RARS2, UCHL5, NRDC, UTRN, DAG1, DXO, AQP3, MYNN, PPIL3, PLXNB1, SUPT7L, TCF7L2, CTNNB1, GUK1, POLR2D, ADAMTS13, SRSF11, LARP1B, PALLD, WASHC2C, SPTAN1, DLG1, SEC61A2, VKORC1L1, WDR55, PCMT1, PEX1, TTC31, ACAA1, ATXN1, FAHD2A, ZUP1, TOPBP1, PABPC4, PUM2, ERBIN, P4HTM, ARMC8, KRIT1, NOP16, PROC, KANK1, MST1, ST3GAL3, STK25, BCLAF1, VARS2, CSGALNACT2, SMYD3, SCLY, NFIB, SLC29A4, YY1AP1, ARHGEF2, KIAA1586, TMEM184A, PIGG, PHF10, OCIAD1, MYD88, HYAL3, ALG2, SLC10A7, SEPHS1, EIF4A2, PIP5K1A, VPS52, WHR1, TCOF1, EFNA1, HSF1, FNIP2, DCUN1D4, CASP7, ALPK1, TNS1, SOS1, NEK1, HECTD3, TRA2A, HIPK1, HRAS, MYO6, SORBS3, C1orf52, ITIH4, WDR12, TMEM254, UHRF2, NABP1, UBAP2, FBP1, INVS, ELF3, DPH7, RGL2, RUFY3, LRRFIP2, NCK2, TUT4, STAMBP, HNRNPH1, TRIM41, STARD4, IMPDH2, MAP4K4, IFT22, SIL1, TPRG1, CMYA5, TRIQK, SLC16A4, CUTA, MLLT10, PNISR, RB1CC1, ALS2CL, PHYKPL, DGAT1, RNF123, IKBKB, DMTF1, IMPA1, ZBTB7B, IL17RC, LDAH, MRRF, SH3BP2, SUN1, CLK1, RPS24, CPSF4, BAZ2B, RASSF4, CYREN, ANKHD1-EIF4EBP3, SLC22A5, TFPI, CHN2, PPARG, ORC4, PLK2, PBRM1, KLF4, SRSF7, RPL7A, ZNF691, MIB2, ANXA11, MAT1A, FAM193B, PLEKHA6, SETMAR, TRMT13, MAT2A, FPGS, EXTL3, ABHD14A, SAP130, EPM2A, ABHD14B, SFXN5, SLMAP, USP53, LMNTD2, GALT, CLDND1, ABCB6, DGUOK, VPS45, PCGF3, DNAH14, NOC2L, ZNF3, ERCC3, DBNL, ZDHHC16, ATPSCKMT, RAB11FIP1, ZBTB38, PREPL, RPP30, SNED1, DALRD3, SUSD3, PPP3CB, PIK3CB, SELENBP1, SNX10, PDK1, CDC14B, DCAF8, TRAPPC14, AGTRAP, XPNPEP1, EXO5, ANKHD1, RPS7, LCLAT1, TBL1XR1, CC2D1B, GTPBP10, ZMIZ2, TACC1, ABHD18, SMC6, UBXN2B, MIIP, ADH6, BAP1, CHTOP, MECR, CCDC24, ASPH, SPAG16, ENAH, DPYD, FAAH, OPA1, NISCH, RIMOC1, RABGGTB, RSRP1, KATNA1, B4GALT3, ZWINT, PNPLA2, CRYZ, YTHDF2, EIF4H, G3BP2, ZNF680, WDR6, BHLHE40, CLK4, SH3D19, POLK, RUFY1, FBXO9, EHMT2, ADGRG6, NKTR, ZC3H11A, NAB1, TBC1D7, TKT
